Gene lists read by software from the paper's tables and supplementary files (Rummagene). Names were converted to human gene symbols, whatever the organism studied; row order is not kept.

Genes (9): C2 F2 F3 H1-1 H1-2 H1-3 H1-4 H1-5 SHKBP1
Column: SC-015-D4SC01353K-s001.pdf-0-Atom

Paper: PMC11062127
